Paper: PMC6105018
Source: Rummagene, which extracts columns of genes from supplementary tables. Genes are given as human symbols even where the study used another organism, and not in the table's order.

Column: pone.0202729.s015.docx-0-Unnamed_0
Caption: those four internodes (on average, between 11 and 74% more likely than correct resolutions, **S3 Table**)  Probabilities of incorrect (QIHP), polytomous (QIPP) and correct (QIRP) resolution of the four internodes connecting the main lizard clades across all genes.QIPP are relatively low overall, a consequence of the high rates of molecular evolution. Across all four branches and 46 genes, QIHP values surpass QIRP, evidencing higher probabilities of incorrect resolutions. Clade names follow the terminology of Vidal & Hedges (2009).(DOCX)  Click here for additional data file
Genes (39): MRTFA AHR NGF BHLHE40 KMT2C AKAP9 GPR37 GHSR ADNP PNN PRLR NOD1 MT-ND2 ENC1 ZFP36L1 PTGER4 NKTR TRAF6 SLC8A3 FSHR GALR1 FSTL5 RAG1 MSH6 CXCR4 DLL1 LRRN1 ZEB2 HLCS SLC8A1 GPR149 CAND1 UBN1 SLC30A1 BDNF CILP VCPIP1 BMP2 BACH1
